Source: Rummagene, which extracts columns of genes from supplementary tables. Genes are given as human symbols even where the study used another organism, and not in the table's order.

Genes (1077): WARS2, CD72, ARHGAP29, KNCN, LNPEP, BMP15, IL1R1, CD69, HES1, SLC5A12, MTSS2, DRC2, SWAP70, ITM2A, PLAAT2, ALS2CL, PLEKHA7, CDC14B, SPATA31E1, LRRC19, CMKLR1, GREM2, DNAH11, SUN3, DRC5, FBLIM1, CA2, SMIM43, GTSF1, ADM, DDIT4, EDNRB, FRRS1, PDK1, CRIP3, TMEM18, PRR3, PCDH1, TAS2R20, RTL3, SLC9B2, ZSWIM8, PCDHA8, OSBPL7, MAN1C1, RDH10, TRAPPC6B, FOXI1, GBP3, SYNPO, SMAD9, VGLL3, FSHB, ZNF540, ZAP70, ANK1, DOK7, MYBPH, TRIM34, CCR4, SLC6A4, TRARG1, CHORDC1, ALDH1A2, PPARGC1A, NAF1, WDHD1, ZNF160, PGK1, ZFP57, STYX, RAB3IL1, AHSP, COL1A2, COXFA4L3, KLC3, C1RL, MAP7D2, GRIA3, TOMM70, LRRC8B, TRIM29, LRP11, PRKACG, RNF128, IL1RAP, COBLL1, EMP2, CDH5, LMO2, PLOD2, ZNF44, SCN3A, SULT1C2, FAM187B, ISG20, SAMD9, CRYBG3, KCNQ2, NOSTRIN, SIGLEC1, NALF2, PDE4A, GBP4, CLDN7, RAP2C, TBC1D2B, LAD1, RNASE2, UNC93A, GJB2, GALR2, ALDOC, FAM216B, SSTR4, C1orf87, SLC25A48, ZNF703, NPPC, TCF12, IGSF11, RET, CNTN3, TWIST2, ACOT11, OR10C1, MGST1, TYMP, LIPI, NPTX1, ANAPC1, LPAR3, GIMAP1, ABCG5, PGF, APOA5, OR8D1, TPPP, LTBP2, ADAMTS15, CXorf51B, HAPLN2, PHYHIPL, CPA3, SLC44A3, KCNJ5, GCK, ADGRF3, GPR32, TNFAIP3, CPSF7, CFH, ASB2, C22orf15, GDPD1, MYO1B, EPCIP, ZNF585A, NRP2, CCN4, KCNH7, OR12D3, ECHDC3, PNPLA4, KIF21A, CETP, MALL, CFAP45, GIPR, COMMD6, TEX15, GPR146, MPIG6B, DNASE2B, UBAP1L, TMEM200A, F5, C17orf67, TRPC7, ZNF226, RAD51B, TRIM50, RYK, NOL4L, MCUR1, TREH, OSMR, SLC16A4, ACKR5, ITIH1, HILPDA, ITPR1, H1-8, CDH6, DNAJA4, PLEC, SERPINE1, CFAP96, JAKMIP1, HSPA1A, HTATIP2, OR6K2, PRSS54, ELMO1, FBXO10, FGF4, KCNE4, LIMS3, TMCC2, VWDE, CSGALNACT1, LRRK1, SDC4, MICA, SOX3, RNF148, SERTAD4, MMP12, ITIH5, HBB, TBXAS1, CXCL12, UGT3A1, SCARB1, BLTP3A, EFR3B, SLITRK3, ZNF395, PTK2B, FAM50B, PRKDC, SERPINB8, IFT70A, IGF2, ABHD1, WFDC5, KLF4, ALDH1A1, PCDH18, PON1, SIX3, ERVW-1, GDPD4, SOX17, AOPEP, RIC3, FDXACB1, NUFIP1, DSEL, VXN, WNT9B, MC5R, OR2A25, SACK1F, CHRDL2, SNCA, LILRB3, SOX30, HEATR9, TBC1D4, LOX, TNKS, H2AC1, PIP4K2A, DGKE, DEFA4, EDN2, ECE1, MRGPRX1, ADAM29, BHLHE40, LRRC4, HLA-DPA1, NPPB, VN1R4, HOXB1, VIL1, CIP2A, KICS2, APCDD1, MISFA, DUSP2, HAO2, FGFR3, RAPGEF2, WNT11, TMEM132D, HLA-DRB3, CHAT, TFRC, LY6K, B4GALT6, LACC1, FABP4, FBLN7, COX4I2, ZC2HC1C, ATCAY, CRABP1, RAB40C, EHD2, MAFK, RBM24, GC, INSL5, SPNS2, CPEB2, FAT2, LRRC72, GCM2, MAS1, ERBB4, RFX1, CD55, APOLD1, LRTM2, CABP1, OAS2, PRR29, MGAT5B, TAC4, OTP, CDH7, CACNB2, TLR2, ANGPT4, EYA3, IPCEF1, EDN1, SPAG11B, LYPD2, KCNA10, KRT20, MARS2, ENAM, TRIM64, CAV1, MFAP3L, KIR2DL4, FGFBP2, TMEM125, PADI2, ZNF676, PAM16, MOB3B, SLC30A2, MAS1L, PI3, PCDHGB7, SCML4, ZFP91, MTPAP, EPAS1, LYPD8, CYP46A1, EIF4B, MRGPRE, ZPBP2, CDHR4, ZNF462, RBMY1B, ARL4C, PMP2, DNAJC15, ITGB2, PZP, SERPINI1, DENND2C, PLN, AIPL1, SOX10, ZNF451, C4BPA, CCDC185, FAM13A, ZNF45, LTBP3, ABCA10, ADGRL4, HHIPL1, KRTAP11-1, KLHL33, RPL10, ADGRF4, QNG1, INSIG2, OSR1, TRIM9, THOC5, PROSER2, MYO1G, PCDHGB2, PNO1, TNFRSF25, FMN2, TGFBR3, FOLH1, MPZ, MCEMP1, KRT32, NXPE2, NSUN7, CRCT1, TMPO, SPAG4, MORN1, JAG1, MEGF10, PPP1R1B, FLNB, HYAL4, HOXD10, SALL3, IL16, PXDN, SEMA5B, CA12, KCNK3, TAF5L, RNF19A, SLC22A13, CDH20, XAF1, B3GNT4, SYK, TMEM177, DNAH3, NSG2, SERPINI2, CLDN6, LRAT, PDE4D, SAMD14, ATP10A, MOCOS, ARRDC3, DRD4, MAMDC2, ESR1, EPHB1, CHST1, CACNG2, NR1D2, INPP4A, NR5A2, KLF15, RAB20, SCGB2A1, DEFB106B, OR10G8, ETS2, PLXNA2, C3orf52, HSD3B7, TLR4, CARD6, TP53INP1, PPP1R3B, RHOH, VIP, ZNF771, TRPV6, ROPN1L, FERMT1, NT5E, LRRC15, B3GNT9, CRYAA, ADGRE1, C1orf94, EGR1, HGH1, ITGAL, TSPAN18, CIMAP1A, DBH, HIC1, AHNAK2, SLC13A1, TOP1, AEBP1, CCN5, PTPRH, TMEM45A, ACSL1, MEI1, DTX1, PLD4, TMC2, PADI3, NXPH3, SACS, CELF4, ITGAD, HOXA11, IL4, TMEM138, SLC25A27, ID1, F10, KLB, ANKRD37, HDAC9, ADH4, SH3BGRL2, ABCB1, SECTM1, FUT9, SOX21, MPP4, KCNE5, TNFSF14, CEP104, PRICKLE1, TRIM6, ME2, SIKE1, B3GNT3, WFIKKN1, TCAF2, MEIOC, MFAP5, CCL26, KDM1B, VWA5B1, DNAI7, PCDH15, LRCOL1, CES1, GMPR, SEPTIN3, ZNF563, RP1L1, RWDD4, CDK19, SLC25A2, CYRIA, THBS1, GLRX, TCN1, ERICH3, FAM149B1, PPARGC1B, ADCY1, ARHGEF37, LPAR1, SLN, SLC12A3, PAX9, ROR2, SULT1E1, SAYSD1, ANGPT2, IAPP, QRSL1, SNX10, GARIN4, GAB1, TRIM2, DDC, ATG9B, PDE7B, NEK11, RUBCNL, LDB3, DENND5B, REG3G, NLRC3, DMD, GPER1, IRF2BP1, DCC, CAVIN1, PCDHGC4, MMP2, KCNJ2, SCLY, CNR1, LRRC8D, HAS1, TBX3, ZNRF3, CEP170, ITPK1, CADPS, IFRD1, POP1, TSTD1, SPMIP6, MGLL, OR51B5, HES5, PGC, HLA-DQA1, EVC2, NDRG1, EPB41L4A, OR2A14, PPM1K, IL18, YKT6, NLRP8, DEPP1, TMEM95, TEX101, ERRFI1, ELF1, C5orf22, IDH3A, LSAMP, CRHR2, EXOC6B, GABRD, PSG9, ESRP1, RERG, EBF3, INHBB, FOXA2, SLC35G3, COX6A1, WNT7A, TECTA, ZDHHC22, MC2R, SLC24A3, LOXL2, GRM4, RNASEH1, CFAP206, P2RX7, HPR, EPHB6, TMPRSS6, CR1, PLEKHA2, KIF25, TAS2R50, COXFA4L2, FEM1A, ENGASE, GPR18, CSN1S1, HSFX1, SFN, GBE1, S100A7, FCGR2A, MYT1L, GRAMD1C, BNIP3L, ADAMDEC1, FIGN, SEPTIN8, ESPN, UGT2B4, TGM2, C1QTNF4, EPG5, C1orf116, NEURL1, PLD5, LRRC2, MNMIP1, ANK3, BMP8B, ADCY4, HERC6, PPARD, ODAPH, ZNF654, CD86, APBB1IP, IGF1R, LIG4, MECOM, MDFIC, ITGAX, ZFYVE28, ERN1, DIO3, KCNA2, CA4, SLC67A2, CARNS1, KLK10, MYOF, LBH, TNP2, PCDHB1, PLXNA4, SULT2B1, PSG2, CALR3, ENPP5, C19orf33, WNT2B, SLC2A1, TRIM17, ZNF233, SLC2A14, DLL1, LOC102724250, EFHB, DNAJC5G, LCT, ANKS1B, ATP8B1, AK4, CFI, CD209, SLC7A6, GIGYF2, CHUK, VAV2, IL7, ACTL7A, PHLDB2, DTX3, LNX1, ETNK2, MS4A7, SLC22A2, SPZ1, TRPS1, IL6, CIMAP1C, SERPIND1, SLC38A4, RABEP1, SSBP1, IRX1, CD5, ZNF517, ANG, LMOD1, SLC2A10, CDR2, HCAR1, ERICH6, RABL6, SETD7, UROC1, RREB1, ZNF525, LDOC1, COL4A1, GRIP2, SERINC2, MAFF, IGFBP5, ADAM21, NMD3, FAM236A, LIMS1, ACKR3, IL1A, GRK1, SPRED2, SDR9C7, LGALS3, AKR1B10, CDK17, CSMD1, OR10A2, BARHL1, IL15RA, ELN, GNRHR, TMPRSS11F, GPR27, LAMP5, ARHGAP18, PKNOX2, SPOCK3, PGAM2, EGLN3, SLC34A2, SOX8, SORBS1, DEFB104B, ASAP1, SPSB2, KCNJ11, CKMT2, PTHLH, GAS1, SEMA4B, GPR141, ANXA2, PFKFB4, TMCO2, BIRC7, GARIN3, IFT80, C1orf167, SPAG17, OLFML1, ATP13A4, SPI1, MMP19, M1AP, CFAP68, CIITA, SLC6A15, SLAMF8, MLPH, DHX34, ICAM1, DGAT2, MYO3B, ATP2A2, MRGPRX4, MYCN, CCDC184, SLTM, TTYH2, COL5A1, C4orf17, TESK2, NDST4, RUMY4, MTRR, MYOG, PSG8, APLN, TM4SF19, EPS8L2, IL36G, ZSCAN1, IL24, CD80, STC1, C2orf69, JDP2, KIR2DS1, NAPEPLD, MTM1, FGF13, PTPRJ, LGI2, JPH3, OPTC, ALOX5, SLC18A3, TAS2R9, TNFRSF21, SMOC2, NXPH4, CCT8L2, FNDC8, SOCS3, TTC16, PER3, SLC48A1, HOXB7, PLD6, WNT9A, IBSP, CEBPD, RSPO3, SLC28A1, PCSK1, NKD1, WFDC8, KCNAB1, FMNL3, KRT34, SMAD7, LRRC20, DMBX1, USH1G, SSTR5, MATN2, AIRIM, HOXD13, COL15A1, DNHD1, PTPN6, ZNF208, CYP3A5, ARSK, HMGN5, SLC2A3, ATP4A, CNN3, MET, PSD, PPARG, TNIP1, SULT2A1, CPLX4, OPCML, FOLR3, SPACA5, FAM111A, BMPER, GHRH, NNMT, LRRC18, VN1R5, SLC46A2, CTSW, BTC, TSLP, ACSM3, SLC17A3, PPP2R2C, OR10H3, SLC22A3, GPR50, SPIN4, FAM181B, LRATD1, SLC6A6, KLF16, PYCARD, NAV2, BMP6, PAPPA2, SYTL5, MXRA5, MAL2, MAGEE2, PLEK, LUZP1, MFSD6, TFAP4, SART3, PDP1, LILRA5, FOSL2, SLITRK1, TRPM7, SERPINA3, ART5, ANGPTL4, ABTB1, OR7C2, SUPT16H, MUC16, BNIP3, ZFR2, LDLRAP1, COL4A4, CALHM1, MCHR1, ESR2, ADGRG6, OR3A3, FJX1, KCNJ10, VEGFA, APOA1, CBR3, XYLB, SLC5A11, LRRC43, TRHR, LILRA4, TNFRSF11B, OR6Y1, KAZN, TRAPPC3L, DUSP21, ELOVL7, CDK8, ALAS2, GPX8, TCP10L, IL2RG, TULP1, KBTBD11, TIPE1, CFHR5, SCN2B, LDLRAD3, NANOS3, HOXA6, ACVR1B, MYO3A, SCN3B, SETBP1, CHERP, SMOC1, GPR6, NKG7, ONECUT1, ADAMTSL5, IGF1, VN1R3, AXDND1, CDCP1, DIPK2B, BEAN1, CXCL14, CCL15, ITK, HSH2D, ZDHHC19, SLC17A4, CHSY3, PYDC1, P3H2, LUZP2, HK2, MCCD1, C10orf90, MARCO, SOFU1, DTX4, LAMA4, PTF1A, MUCL1, PLCB2, ZNF431, TNF, DRD1, FBXL8, HEPACAM, SLC29A1, POLR2A, CHCHD1, FASTKD1, CIMIP5, AKNAD1, USHBP1, AHRR, NRP1, API5, MS4A6A, ANKRD36B, XKR3, ID4, GRK4, DMRTB1, DUOX1, SLF2, MYCT1, CHD2, DUOX2, IER3, CAPN11, TP63, ADRA1B, XPOT, IFNL3, SLCO2A1, SORCS2, SNX8, SUSD2, TC2N, DMRT1, LCN12, S1PR3, NLRP14, SPRTN, IGSF1, MAP4K3, TAAR2, HMGCS2, ZBTB18, OR10A5, AKAP12, CCNP, SPARCL1, AQP10, AGR2, EFNA3, ZNF510, GFRA2, POU1F1, AMPD3, ABCG4, ZNF320, NFE2L1, ABCG1
Column: mmc4.xlsx-Sheet1-GSE73556

Genes (1097): PDLIM2, ABCA2, BICD2, TXNDC9, SNTA1, TSEN2, PLEC, ADGRL1, FGF11, POU2AF2, SPN, TIMM8A, SEMA5A, FCAMR, ANGPTL4, GNA15, GPATCH4, TRIM7, AGPAT3, TERF1, SPAG4, TRPV2, SYTL2, NECAB2, EEF2KMT, NDUFAF4, FMOD, PYY, ERCC6, RNASE1, PCBP3, SHMT1, SELP, NEK3, TNFRSF19, EGR2, TRIM40, GAA, FKBP9, TIMP3, RPL13, GLDN, JARID2, BOP1, IL31RA, SNCG, ATAT1, GPR63, RSBN1L, SLC22A1, VWA3B, ADSS1, TMEM114, TMF1, N4BP2L2, EEF1AKMT3, ARID1A, PPIL1, ANXA8, SSBP3, FAXDC2, RYBP, DCUN1D4, KCNMB3, IL20RB, TAFA3, PGBD4, FBLN7, SLC35G1, PRB2, ERC1, IL20RA, BNIP3L, CDV3, ABCA13, FBXL14, CDA, MAFF, CCR2, KRTAP4-7, TIGAR, LRRC25, PPFIBP1, ADAT1, SELENOK, RPS4Y2, CPA4, HPCA, KLC2, RPS26, FAM219A, HSPB3, CYP27B1, TYW2, EGLN3, SYN3, DCLK2, IL32, PTRH1, PHF14, PAG1, PRPH, ZP1, PNO1, SPTLC3, KIN, B4GALT1, PPP2R5B, EEF1B2, TXNDC2, BEST4, CT47A6, ALOX12B, RILP, TNFSF11, TM4SF19, SMAP1, BCL11B, PIP, KCNMB2, SUFU, TFF3, TACC2, FSTL1, MANEAL, SMC2, ARRDC3, KISS1R, ZNRF2, CTPS1, PLAAT2, IL1A, LRRN4, SGIP1, NSMCE4A, ARL13B, SERPING1, MMP23B, RCAN1, PPP1R12B, ZBED5, F3, ZP3, TTN, SLC35G3, PPL, MSX1, DIPK2A, TRIM6-TRIM34, ARID3A, WSB1, ARG2, DACT1, H2BC5, ARSI, DNAAF11, STXBP6, CD28, LCE1A, ANPEP, PSEN2, NYAP1, NOTCH4, ZNF431, PGGHG, CNOT8, TFAP2A, GDAP1, GBE1, SERPINA1, IGFBP3, DIP2A, HEMK2, SPRY3, LOXL3, FETUB, CCDC89, TOM1, PMEPA1, L3MBTL2, CTNNBIP1, PRDM16, WFDC1, RNF186, COL11A1, RARRES1, DIDO1, PRAMEF10, GPR15LG, PAQR7, EXOSC4, LOX, FOXS1, UBE2O, PDPK1, SNAPC5, PRSS8, ADGRL3, PCNX1, USP37, YPEL4, HOXA3, SYNPO2L, SMO, MAP7D2, MGAT3, SLC27A3, RNASE4, SDC4, MCAT, RPL6, RIPK4, KIAA0232, BIRC3, PTPN22, MB, NOTCH3, TRIML2, TOMM40L, PTHLH, ITGA9, CABP1, PRDM7, MGP, FRMD6, PORCN, TIPE2, AEN, ARHGAP44, CTAGE6, TSPAN18, CLRN1, NUDT12, NOD2, KIF18A, ANKRD6, PRPF6, CDCA2, ECM1, BCDIN3D, TNFAIP3, OCLN, PIWIL2, RFFL, BPTF, STBD1, NDST1, HTN3, TSPYL2, NRROS, ATP13A3, TMEM119, AVPR1A, THUMPD2, RTKN, CLIC3, TCF21, IFNA4, SLCO4A1, BYSL, PITX2, CFDP1, LRRC58, NMI, DDIT4L, MTMR4, HAAO, NOCT, RASGEF1C, COX4I2, RHOV, NAT16, MMP9, CD34, SLC60A2, APOLD1, KLHL28, GSDMB, DAZL, CASP4, CA3, UBC, ACTC1, ZNF451, PFAS, RPS7, TMOD1, ACKR3, SPATA6L, WDR45B, PTPRM, CA9, POLE2, DNAJC6, KCNE4, SLC22A7, CAPN13, SOCS5, ZNF689, CA5B, C7orf25, ABCE1, POP1, CAV1, SEMA4D, RNF144B, ANKZF1, AKR1D1, BEND5, SGCD, ZNF385A, ID3, ANKRD37, RFTN2, ABCB9, LRIG1, CDKN1B, LYZ, AHCTF1, IL17RE, DHRS11, SLC12A8, PLAA, GCSAML, SLC6A6, EFR3B, HK2, RNF113A, MAP3K8, SFTPB, FZD3, MEX3B, PRSS53, OR4B1, FN3K, IL2RA, CYP2S1, TBC1D3F, CPA5, DDX20, PLTP, DOLK, NEURL2, SLC43A3, PPP1R1C, ABI3BP, DIPK2B, FBLN2, C16orf90, SLC2A5, LAYN, BATF3, SEPTIN4, COL5A1, TMOD4, CYP2E1, MXD1, ARID5A, DBF4B, FTCD, SPEF2, SMC1B, GSDMC, LRMDA, PTPRN, VN1R2, SEPTIN5, SEC24A, SPINT2, GP6, GRIK2, SLC45A1, RASAL2, LIAT1, PPRC1, HLX, ZNF319, TCAF2, HPN, TSEN15, PIM1, MPI, HAND2, LPO, MFAP4, GLDC, ADAM9, CDC14A, PRRT2, ARMC7, CLCNKA, RPS15, CBFA2T3, SIRPA, IL17RD, ZNF526, CMIP, TP53AIP1, TCAIM, TNFSF13B, ELANE, GRIN2A, UBLCP1, HPS4, PYROXD2, GOLGA6C, SIK1, EVPL, SPG21, PLXNB3, DDX42, BTG1, PKD2L2, SCGB1C1, HAS2, ADCY8, TIGD5, PIM2, MRGPRX3, AGPAT5, DUSP18, SLC66A1, USH1C, PTP4A3, CRYBB2, FZD7, MARCO, TBC1D10A, PANX1, ACTL8, HES1, NFIL3, MIDEAS, GTF2H2, FAM162A, MRGPRF, AK4, STRC, GCLM, P2RY11, GNLY, ALDOC, GAD1, SLC7A8, TAF9B, ZSWIM5, H2AC18, YAF2, PDP1, OR5AS1, PRODH2, TREM1, ARRB2, DACT3, STARD4, CCR10, DENND2A, STK31, STK35, HDAC7, SCARB1, HAS1, DUSP1, OSCAR, TBX19, PYGL, SLC2A14, EN2, KLRC1, P4HA2, KCNE2, ANG, TRAPPC14, MYOT, SNAI2, KCNH2, ORC6, CYREN, KRTAP3-2, MYOZ3, EPHA3, CAPN12, LRRC15, NKX2-3, CER1, RAB33A, PAK1IP1, WDR4, TRIM9, NGF, NMB, MUC1, ITGA5, CCL20, GLRX3, DDX52, MT3, PNCK, TBX6, ITGB5, CD160, PHACTR4, NOP2, KDM8, LGALS14, MT1H, DNASE1L1, UBA5, MYBPC3, ZNF549, LACTB2, FAR1, TMEM182, KRTAP10-9, ARMCX3, NABP1, CATSPER1, HSFY1, ACTR3B, RTEL1, ACADVL, C1QL1, CNIH2, PKMYT1, SPPL2C, CLDN7, PPP1R13L, TMEM229B, NCOA2, WFDC3, NRXN3, TACSTD2, AMPD3, TRMT1L, TCEAL1, WFDC10B, DNASE2B, UBTF, GBP6, ZNF503, GSTA3, SH3GL3, CLDN5, PHF2, CKB, INSIG2, EIF4EBP1, CCT6A, FSD1L, DNAAF2, IRAK3, CXCL14, IGFBP5, AMOTL2, POU5F1, CHGA, TXNIP, P3H2, BATF, THOC6, SLC38A9, ABHD12B, LNP1, TMEM72, SPDYE2, KANK3, ZNF461, AMD1, CYP11A1, FASTKD5, EIF3J, LTV1, DRC3, NRN1, RNF216, KRTAP6-3, KCTD16, SPACDR, USP32, NEFM, CRYAB, ISG20, GUCA2A, CFAP251, MCM10, RAB17, MEIS3, ALOX15B, CCN4, LUM, C5AR1, ELP5, SLIT1, CR1, CCDC80, LXN, NOTO, TMEM45B, ZNF35, LRRC37B, EGFR, UBTD2, HSPD1, ACAP1, DRD4, ABCA7, WWOX, HOXA4, SMPDL3A, LGALS7, ACSBG2, PTP4A2, BCL2, VAT1L, HSD11B1L, SLC6A8, OSM, ZNF57, ROM1, SLC12A6, WSCD2, EDARADD, ST6GALNAC6, PCDHB3, FNDC1, PDE4C, RRP15, WTAP, TPM1, MTSS2, RFX6, PBOV1, PRX, VEGFA, PPARD, RRP9, NXPE2, FCHO1, SLC22A17, MDGA2, ARLN, DBT, C1orf21, DARS2, KDM3A, KIRREL1, VSIR, ICAM5, PREX2, PTPDC1, NLRP12, SH2D3A, ZNF404, GYS1, DNAJC27, PRLR, RPS6KA6, GADD45B, STEAP3, MXI1, TBL3, ERRFI1, BTRC, NXN, NMNAT3, C4A, POLR3K, FAM43A, LRRC74A, NAA15, RAD51D, LTBP3, CRABP2, PCSK5, PDE4DIP, CCDC68, C3, JMJD6, OR4F5, ST3GAL5, PDF, PRKRIP1, HSPBAP1, EHD2, ZNF556, RBPJ, FAM13A, MARS2, SLC5A3, SHC3, GALK2, ID2, NAV2, CRYBA2, TPSG1, SCNN1G, CACNA1I, APBB3, SOAT2, TBX3, HSPA2, OR6V1, LBH, IL33R, CHRNA10, ZBTB34, PLIN2, TULP2, CYP4F3, LOXL4, MAPK8IP3, ST8SIA5, NMS, TBC1D28, CCNG2, ARHGAP6, ERO1A, AGRN, IL1RAPL1, SPDYE8, OR2G3, HBEGF, TMEM45A, ADM, NDNF, H2BC9, NEUROD2, PROSER2, CAMK2B, COQ3, CEBPD, MUC21, SLC16A2, ACOX2, CCDC121, OR9A4, CDKN1C, CACNA1G, MUC6, CEACAM1, ABL2, GALNT18, CHST15, SPRTN, PDE6A, TMPRSS11D, CTAGE15, CCDC126, IL17B, SEC14L5, LRSAM1, NR5A2, PPP1R3B, DDX19B, NIM1K, EGLN1, FABP3, GCGR, DEPDC7, TENT5C, CA12, EEF1A2, CETN1, CHORDC1, ACSF3, RNF144A, ZNF616, RPL29, ATF3, FAM131C, KRTAP2-2, UNC5B, ABHD11, HSF2BP, RFX7, CLDN6, SCO1, MRGPRX2, IER3, PRKAG3, SNCB, ZNF467, ZFHX2, ANKRD22, TBC1D9B, PACSIN1, MAPT, TPPP3, SIAH2, TRIM31, PAPOLB, TAS2R20, PPP1R15A, RUNX1, TMPRSS11A, ETS1, OPN3, PPARGC1B, PKP1, HYAL1, NDUFAF5, DEPP1, GBGT1, AMY2B, BNC1, RNF150, SH2B2, SPRY1, EFCAB3, SLAMF9, CD1D, CRTAC1, SAMD14, FGL1, FAM117B, NFKB2, CTF1, DTD2, KCNS1, CHI3L1, SLC15A2, GLRX2, GPR146, QSOX1, SLC25A36, HRK, CCL26, STAC2, NOLC1, DDX17, KCTD11, KAZN, SLC2A9, RAPGEF4, SEMA5B, ABCG1, ADAR, CDK18, IDS, SEMA3C, FHL1, CADM1, LMO1, PPP1R3C, MRM1, PDE8B, RRS1, JAG2, PKP3, QTMAN, PCDH10, RPP40, UCN2, AIMP2, USP17L2, QRICH2, CDC25A, VCX2, PRSS22, UGCG, NBEA, MIB2, CCNE1, PTPRH, FXR1, TPBG, C1QTNF6, PGBD2, MPV17L2, ADAM28, FKBP8, TMCO5A, FAT1, MOK, BCHE, DOCK2, ZNF396, SYDE1, RGS10, GNRH1, RRAGA, ATP6V0A4, JUNB, THBS1, FSHB, DPYSL4, VAMP1, GLIS2, FIBCD1, TBX2, GART, MCTP1, RARRES2, LRP2BP, CIAPIN1, ADAMTS2, TXNRD1, IRS2, FBXO30, KCNJ15, SLC2A3, LCMT2, RNFT2, PTX3, KSR1, SLC16A12, HTR3A, NDRG1, DHRS3, CLDN23, SPATC1, ZNF98, KIR2DS1, NOP56, DRICH1, NBL1, ADRA1B, ALDH1A3, CLEC3B, SAMD12, UPF3A, JAM2, CHST1, MSANTD3, HNRNPAB, LYAR, CSRP2, FZD8, TUBB2B, OR5P2, RETREG2, RAB37, SERPINA4, LMAN1, SIGLEC1, SHB, TUBB1, CCL28, KLRC2, CENPC, AHRR, DDR1, ST3GAL6, KSR2, FRAT2, SLC47A2, GARIN4, APLP1, NOP16, SMC5, PIAS2, FAM43B, CLEC2B, NUDT10, LTO1, THBS3, CBX1, COA7, OR6B1, USP2, PLPPR4, CYGB, MECOM, STC2, LIMS1, SCRT1, ARRDC2, PRDM1, TBC1D3B, EYA1, TNFRSF1B, KRTAP17-1, PCDH19, MAF, MXRA7, TRPM8, GRM8, PALD1, CRHR1, EEF1E1, SON, CIC, ARTN, POU3F2, SERF1A, CEACAM4, TRPV1, FRAT1, EGFLAM, TRPC1, AIF1, OLFM1, ICAM4, NGLY1, NEDD4L, NR3C1, SNX33, FJX1, PDK3, DDIT3, P4HA1, SLC39A14, ODAD3, LRP1, RBMY1J, ALDH1B1, NQO1, PLAAT1, TMEM33, CYP19A1, CLEC4C, FAM170B, C1R, HCFC1R1, TRIM55, FGFBP2, PFKFB3, UTP14A, PPP1R10, NACC2, CERT1, CLEC4A, CLK1, CRYBG2, PTPRF, SH2D3C, RORA, JUN, LRRC32, SLC29A4, PSD4, PLOD2, PDCL2, SYT7, ABCB6, CPQ, IZUMO4, SLFN13, ETAA1, BTBD16, PRMT6, ARL17B, HNRNPA1L2, KRT17, MGARP, DRC9, FBXO15, NDUFAF6, HIF3A, CERCAM, ETS2, NBPF3, MTMR9, FOXN3, ERN2, SYNDIG1, HILPDA, GPSM3, C1QTNF1, AUNIP, C2CD2L, CRACR2A, BEX3, ODF2L, ATOH8, MEF2A, CRISPLD2, FRMD3, GPR84, TMEM25, KEAP1, FAM234B, PKHD1L1, NIP7, FDCSP, SH3GL1, MGST2, LYSMD2, ZNF395, SIX1, GSTM5, TMEM91, C8orf58, NAIP, FANCA, ACTL10, ADAM32, SDSL, MMP7, RGPD5, HELZ, SLC2A1, LYPD3, PXYLP1, ABCC11, UTP15, TLR10
Column: mmc4.xlsx-Sheet1-GSE45301

Genes (27): SLC6A6, FBLN7, CCL26, SPAG4, CR1, TMEM45A, CA12, ERRFI1, ISG20, VEGFA, PLOD2, CEBPD, EHD2, KCNE4, HK2, MARCO, CCN4, APLN, CAV1, LOX, ADM, PPP1R3B, THBS1, ANGPTL4, ANG, IGFBP5, ARL4C
Column: mmc6.xlsx-TCGA_uniCox_xls-id

Genes (12): CCL26, ARL4C, THBS1, CA12, ERRFI1, FBLN7, CEBPD, ADM, CCN4, CR1, IGFBP5, SPAG4
Column: mmc6.xlsx-TCGA_multiCox-id

Paper: PMC12197857
